Gene lists read by software from the paper's tables and supplementary files (Rummagene). Names were converted to human gene symbols, whatever the organism studied; row order is not kept.

Genes (854): LYAR, EBAG9, NT5C2, POLD2, PLEKHF1, DEXI, UPRT, FAM171A1, RAB31, NOPCHAP1, LCK, RPS18, ATR, THEM6, MOSMO, RPS28, TMEM116, DEFA3, ASGR2, TTLL3, LPIN1, FLVCR2, OSBPL11, CEP41, ENOSF1, EIF3F, CNPY2, CCDC25, GNAQ, PTPRCAP, SPOCK2, UBE2C, SIDT1, CCL28, HAUS1, CDC45, MELK, PIGP, ESD, SBDS, RNASE3, FARS2, ARMCX5, ACER3, SPTLC2, DNAJA3, RPL23A, COX7C, DDX18, CCNB1IP1, BCAS4, BNIP3, RING1, DHRS3, DYRK2, P2RY8, NUP88, NCR3, NGDN, SORBS3, SUCNR1, IL27RA, BCCIP, CCT2, CD3G, KRTCAP2, EOMES, TCIRG1, WDR36, MXD4, IL2RB, CCDC66, ANXA2R, LDHB, RLIG1, CTRL, DNAJC8, MYL5, BEX2, TRIM4, LPXN, RPL22, RBBP9, PSTPIP2, RPL31, S1PR5, MTMR3, LTBP3, SNRPN, CD96, C1RL, MED12, AZU1, MAP3K2, CCNB2, ZNHIT6, GINS2, CBLB, PRKACB, OCIAD2, HLA-DMA, SELENOM, FAM117B, CYB5R4, ACYP2, PPA1, SSH1, RBIS, CYP4F3, RNF146, ANAPC16, CD6, ALKBH2, CTSW, CDCA7, GIMAP7, ZNF260, PRMT1, TRPM6, POGLUT3, NFX1, IL18BP, PLEKHG4, RPL35A, TFE3, RSL1D1, SCPEP1, LCMT2, RPS15, AUTS2, HINT1, MUC1, FCMR, IAH1, H2BC21, H2BC12, TMUB2, NDUFB11, TC2N, ZNF337, EXOSC5, THNSL1, PYHIN1, MBOAT1, PTPN4, NOP56, OGFOD1, OLR1, TTK, CENPE, ALDH18A1, DNAH5, EIF4B, PCED1B, MBOAT2, OLFM4, P2RY10, CD248, LSM4, PLSCR3, CD58, CXCR3, SH2D1B, URGCP, TMEM109, FBXL16, NELL2, MAGEE1, RPL13A, ZBTB5, PDE9A, MCM6, FN3KRP, GARRE1, ZNF285, NDUFS5, BCL11B, SERGEF, CSGALNACT2, ITK, RRP1B, GNLY, LTA, GIMAP6, FHIP2A, CDCA5, TMEM120A, PDK3, EMG1, MPHOSPH10, SF3B3, LRFN3, PSMG1, IL23A, EEF2, BEX4, PARP9, MGMT, MS4A3, ZNF831, NDUFB2, DTYMK, TRIB1, ELANE, FMNL1, ID3, ZFP90, BCORL1, SBF2, SNRPF, KIF15, PHACTR4, RPL18A, NDUFAF2, TSEN54, PLEKHO2, ZNF329, BIN1, PLEKHB1, AGK, CD3D, SLAMF6, CLNS1A, RWDD1, PDZD8, ITPRID2, MRTO4, KIR2DS5, DPP7, PURA, SAMM50, GNAI3, DEFA4, MIIP, LRATD2, LYN, MCU, NOTCH2, IGLL1, COL17A1, GIPC1, ABCA2, MTFP1, ZNF275, ATP5MC2, ARID3A, CFAP36, EIF3K, SHOC2, RASGRP1, BANF1, RALA, BCL9L, GPAM, SLC38A1, ENDOG, FLT3LG, BUD23, FAM50B, CCND2, URI1, NBEA, RPS3, PPIH, IL7R, FAR1, CD160, HK2, TBCA, UXT, LPGAT1, SF3A2, LIPT1, EVL, MRPL55, PPP1R13B, ZBTB25, GAR1, DMXL2, MCM10, RRAGD, BOLA2, ATP11B, CD40LG, ATG7, ARL4C, CD3E, DNAJC19, FAIM, PLAAT4, FAS, HSPE1, LSM2, HCST, FES, ZNF22, CD8B, CLEC5A, MCTP1, RDH14, CEACAM6, LANCL1, PRICKLE4, PBDC1, DCXR, BCKDHB, AMMECR1, RTN2, PLK4, DCUN1D4, TOMM40, ZDHHC3, NR2C2AP, THEMIS, AURKB, BCL7C, SLC22A15, SSH3, PRKCD, RHBDF2, ZNF239, CCDC50, FCRL3, ADAM8, RTL6, ADGRG1, NXT1, PTGDR, PRKCQ, VEGFB, TRIM21, TAF9B, MXD3, RPL19, TCEA3, TRAF1, MIF, YEATS4, OSTC, RPL36, TSHZ1, RPL18, PPP1R12A, UBTD1, GSPT2, TCN1, CCDC28B, CARD11, NRDC, EIF3L, MAL, ASPSCR1, GGH, MAN2A2, ABCB1, EPHA4, DPP4, SLCO4C1, TRAT1, KDM2B, LEPROTL1, CTSF, TAF9, SLIRP, SMIM11, NCF1, TXNRD1, SALL2, ECHDC2, DCTN4, TRIB2, RCBTB2, MEX3C, METTL5, MCM4, CA5B, RPL26, BAZ1A, HHEX, NIFK, POLR1F, RAD51AP1, SLCO3A1, ITGB3BP, MRPS17, NKG7, ABLIM1, GSTP1, LIME1, MRPS30, EIF3D, ZNF256, DSE, CUTA, HLA-DPA1, PAK1, STXBP5, CDC25B, CLDN9, EEF1G, ZFP82, CEACAM8, NUP62, ARHGEF11, AGMAT, ADCK2, HP, TSR1, UNC13D, SHPK, GAS7, CSF2RB, ABHD14A, GNA15, DOCK10, ABHD14B, CMSS1, MRPS33, SSBP4, ADA, ADK, MRPL24, EIF3M, MYC, HSF2, SELL, BUB1, ARL14EP, MICAL1, PRF1, COMMD6, HACD3, DCTD, NUCLEOLIN, GZMB, SLC36A1, SNX25, RPL14, SNTA1, GPR18, DGKA, TESPA1, SSBP1, NIP7, H2AC21, FEN1, FAM24B, ZMYND11, GLOD4, NSA2, OSCAR, HLA-DMB, PPIAL4A, ILF2, DENND11, NME2, CFAP68, LEF1, FASLG, ZBTB4, ZNF428, RPL12, SLC2A4RG, MLKL, OXER1, TCEA2, TMEM147, ETS1, DBN1, GIMAP1, PTRH1, GZMA, ADAM17, GTPBP8, CLSTN1, RPUSD2, IER3, RNASE2, DENND2D, RAD17, UPB1, GTF3A, SSRP1, C12orf57, TMEM243, SINHCAF, CD52, MRFAP1L1, GATA3, ARHGAP9, MRPL3, ASAP1, H3C4, CD81, UBE2E2, BCL2, NUCB2, UBE2W, CD7, USP6, HLA-DRA, INPP5A, TLR2, SBK1, MAP4K1, RPSA, EIF3H, SIRPB2, TUBE1, ICOS, DDX10, ZNF540, DRC2, RPL7, PASK, LTB4R, CAMP, PARP1, SLAMF1, HDDC2, CD38, BOLA3, LTF, WDR54, RPL32, SOD1, CCNA2, UBR2, CTSG, RRP15, YAE1, CACNA1I, NDUFS4, KLRF1, HLCS, SH2D1A, SARM1, OIP5, TXNDC5, FBXO32, CD27, EDAR, SNU13, BCAT2, PRC1, PRKCH, RPL13, JADE2, CAMK4, CD28, NARS2, TRMT11, LAGE3, CD247, AMOT, SAT1, RPL30, CCDC17, SLC25A42, MRPS21, NDUFA12, CPEB2, FBXL20, UBASH3A, MACROH2A2, ADRB2, STAT4, TRIM32, NTNG2, LBH, STIL, RUNX3, TK1, CD2, KIF11, DGCR6, RFTN1, ADCY4, NDUFB8, NAXE, SCO2, NMUR1, KLHL3, RCC2, NUSAP1, SERF1A, ZMYM6, CEBPA, RNASEH1, SLC25A15, FBL, SNURF, GIMAP5, MATK, DYNC2I1, ERBB2, MRPS18B, ATP5PO, RUVBL1, H1-2, LY9, RCAN3, IQCK, PLCG1, CAMKK2, HNRNPR, CD74, CLYBL, MICOS13, WDR82, EDF1, SRPRB, TMEM204, TYSND1, MED10, MAN1C1, XRCC6, TBC1D4, FHIT, EMC4, BRIX1, LMTK1, SAMD3, USP14, PLD1, CYCS, ATM, CFAP410, TYMS, HIGD2A, MS4A4A, RPLP0, NFE2, NCBP2, SYTL2, MORC2, LSM5, NMT2, POLQ, NOP14, GLO1, DNAJC24, GRAP, NDUFAF4, SKAP1, ARHGAP11A, TUBB, MRPL34, TIGD5, DICER1, GPX7, AFG3L2, NAIP, MTF1, RAB29, MPO, PHKA2, TALDO1, ADPRM, CENPB, TNFRSF25, BAZ2B, B3GNT8, TOP2A, CD5, DLGAP5, CDC20, RPS5, LBR, FGR, SLC16A10, CPEB3, ARMCX2, PAQR8, NBEAL2, MARS2, DIPK1B, NDUFA3, DEFA1, MTCP1, H2BC12L, NME8, DGCR6L, MRPL39, TBC1D8, FAM8A1, GNPDA2, PRSS23, PTPRE, RPL15, ADAM7, PTTG1, LAPTM4B, EPG5, LIMA1, P2RX1, PAOX, NOLC1, STMN1, AURKA, IMPDH2, NUP35, APOL3, TMEM14A, RARA, PRPF8, PGLYRP1, ASPM, ATMIN, ST6GALNAC6, CEP290, SCAMP3, KIAA1671, ITM2A, ZAP70, ECI2, RCN2, DDX24, IL10RA, INKA1, BPI, TOMM7, RNASEL, PRPS1, FAM162A, CCR7, ELP6, PLEKHA1, PARPBP, RORA, TRIM29, TIMP2, TBC1D9, MYD88, RAB32, CDR2, DBP, ZNF91, ZNF235, GTPBP6, CX3CR1, TNFAIP8, CCL4L1, GAPDH, GTF2H5, THOC3, BNIP1, HEMK2, MCOLN2, RPAIN, ARG1, TADA1, NOSIP, NELFCD, PAICS, UBE2G2, EIF3G, PPP1R3D, CXCR6, ITPR3, TCEAL8, ATP5MC1, AIRIM, FAM209B, EEIG1, NHP2, CEP68, UHRF1, PRTN3, KLRD1, WDR26, MBIP, PIWIL4, KLHL20, SLC24A4, RPL4, ATP6V0E2, SLC2A5, ASCL2, GZMH, NR3C2, LSM7, LDLRAP1, TGFBR3, DDAH2, GPR68, NCALD, FOXK1, INPP4B, HMMR, MAPKAPK2, ARRB2, SERTAD2, NUDT14, CLIC3, RPS4X, TMEM97, TIMM9, GDPD3, GPR183, GPA33, SCML1, TTC3, MYL6B, WWP1, NUDCD2, UQCRH, CEBPZ, POLR1E, IFRD1, ACKR3, MRPS26, ELP5, MARK2, AXIN2, CD4, KRT10, ZNF146, IMMP2L, MRPL48, SLC40A1, CCDC59, EPHX2, DPH5, SLC16A5, TMEM106B, FAR2, UBE2N, ACSS2, TLE5, TACSTD2, PLPP1, MAP3K5, RETN, CEP55, ATP8B4, APRT, RPL21, MEGF9, RNF19B, CENPN, CHCHD10, LCN2, NOP53, SCD, TLE2, PAFAH1B3, RAPGEF6, MRPL32, IFNG, DNAJC3, GTPBP3, EPHA1, ESYT2
Column: 12887_2025_5752_MOESM2_ESM.xlsx-Sheet1-Supplementary_Table_1_genelist_of_WGCNA_key_modules

Genes (26): PGLYRP1, HP, LTF, DEFA4, UBE2C, RETN, CAMP, TYMS, CDCA5, MPO, AZU1, TCN1, CEACAM6, RNASE2, CEACAM8, CDC20, GZMK, BPI, KLRB1, KLRG1, CTSG, DEFA3, ARG1, OLFM4, LCN2, RNASE3
Column: 12887_2025_5752_MOESM3_ESM.xlsx-Sheet1-Supplementary_Table_2_The_COVID-19-related_KD_hub_genes

Paper: PMC12087065
